Paper: PMC6697171
Source: Rummagene, which extracts columns of genes from supplementary tables. Genes are given as human symbols even where the study used another organism, and not in the table's order.

Column: NIHMS1536139-supplement-5.xlsx-Sheet_2_-_Additional_IP-MS-Gene
Caption: and UBR4C co-purify with several UBR4-regulated proteins identified from muscle proteomics studies (Figures 5A-5C; **Table S4**)
Genes (365): ABCD3, ACTG2, ACTN1, ACTN4, ACTR3, AIFM1, ALDOA, AMOT, ARPC1A, ARPC2, ARPC4, ATAD3A, ATP1A1, ATP1A3, ATP5F1A, ATP5F1B, ATP5F1C, BAG2, BASP1, BCLAF1, BMS1, BPTF, CAD, CAPZA1, CAPZA2, CAPZB, CCT2, CCT3, CCT4, CCT5, CCT6A, CCT7, CCT8, CDK2AP1, CGN, CHAF1B, CHD3, CHD4, CKAP4, CLTC, CORO1C, CORO2A, CTTN, DBN1, DCD, DDX17, DDX21, DDX3X, DDX3Y, DDX5, DHX15, DHX9, DNAJA1, DNAJA2, DOCK7, DSG2, DSP, EEF1A1, EEF1A2, EEF1G, EEF2, EFHD1, EIF3A, EIF3G, EIF4A2, EIF4A3, EIF4B, ENO1, EPRS1, EZH2, FASN, FBL, FBLL1, FIP1L1, FLII, FLNA, FLNB, FLOT1, GAPDH, GATAD2A, GATAD2B, GNAI1, GNAI3, GNAS, GNB1, GNB2, GNB4, H1-2, H1-3, H1-4, H2AC11, H2AC7, H2AX, H2AZ2, H2BC17, H2BC9, H3-7, H3C15, H4C1, HACD3, HAT1, HDAC1, HDAC2, HNRNPA1, HNRNPA2B1, HNRNPA3, HNRNPC, HNRNPD, HNRNPH1, HNRNPK, HNRNPL, HNRNPM, HNRNPR, HNRNPU, HSP90AA1, HSP90AB1, HSPA6, HSPA8, HSPD1, IGF2BP1, ILF2, ILF3, IMMT, IRS4, ITPR3, ITPRID2, JAK1, JUP, KIF11, KPNA2, KPNB1, KRT1, KRT17, KRT9, LDHA, LDHB, LIMA1, LMNB1, LMO7, LUC7L3, MAGED2, MAP1B, MATR3, MBD3, MCM3, MCM7, MMS19, MPRIP, MTA1, MTA2, MTA3, MTMR14, MYBBP1A, MYH10, MYH11, MYH14, MYH9, MYL6, MYO18A, MYO1B, MYO1C, MYO1D, MYO1E, MYO5A, MYO5B, MYO6, NASP, NEFH, NOC4L, NONO, NOP14, NOP2, NOP58, NPM1, NUCLEOLIN, NUP93, OTUD4, PABPC1, PABPC4, PARP1, PCBP2, PGAM5, PHB2, PHGDH, PHLDB2, PKM, PNN, POTEF, POTEI, PPM1A, PPM1B, PPP1CA, PPP1CB, PPP1CC, PPP1R12A, PPP1R9A, PPP1R9B, PRDX1, PRKDC, PRMT1, PRMT5, PRPF19, PRPF31, PRPF8, PRPS1, PRPSAP1, PRPSAP2, PSMA4, PSMA6, PSMC1, PSMC2, PSMC5, PSMD2, PSMD3, PTBP1, PWWP2A, QPCTL, RACK1, RAI14, RAN, RANBP2, RBBP4, RBBP7, RBM10, RBM39, RBMX, RBMXL1, RCC2, RIOK1, RNF20, RNF40, RPL10, RPL10A, RPL11, RPL12, RPL13, RPL13A, RPL14, RPL15, RPL17, RPL18, RPL18A, RPL21, RPL23, RPL23A, RPL24, RPL26, RPL27, RPL27A, RPL28, RPL29, RPL3, RPL32, RPL34, RPL35, RPL36A, RPL4, RPL5, RPL6, RPL7, RPL7A, RPL8, RPLP0, RPS11, RPS13, RPS14, RPS16, RPS18, RPS2, RPS20, RPS25, RPS26, RPS27, RPS27A, RPS3, RPS3A, RPS4X, RPS6, RPS7, RPS8, RPS9, RRBP1, RSL1D1, SAFB, SCYL2, SERBP1, SF3B1, SF3B2, SF3B3, SFPQ, SHPRH, SIN3A, SIPA1L1, SLC16A1, SLC25A11, SLC25A13, SLC25A3, SLC25A4, SLC25A5, SLC25A6, SNRNP200, SNRPB, SNRPD1, SNRPD2, SPCS2, SPECC1, SPECC1L, SPTAN1, SPTBN1, SPTBN2, SRRM1, SRRM2, SRSF1, SRSF3, SRSF4, SRSF7, STK38, STK38L, SVIL, SYNCRIP, TAF4, TCP1, TECR, THRAP3, TJP1, TMOD3, TOP2A, TOP2B, TPM1, TPM3, TRIM21, TRIM28, TRIOBP, TRIP13, TUBA1A, TUBA3C, TUBA4B, TUBB, TUBB2A, TUBB2B, TUBB3, TUBB4A, TUBB4B, TUBB8, TUFM, U2SURP, UBA1, UBE2B, UBR1, UBR2, UBR4, VDAC2, VDAC3, VIM, WAC, WDR33, WDR77, XPO1, XRCC5, XRCC6, XRN2, YBX1, YBX3, ZMPSTE24, ZNF512B

Column: NIHMS1536139-supplement-2.xlsx-Sheet_1_-_Primary_Screen-Human_Homologue
Caption: and uncovered several ubiquitin ligases and related genes that regulate myofiber size (Figure 1; **Table S1**)
Genes (282): AKTIP, ALG13, ANAPC1, ANAPC15, ANAPC2, ANAPC5, ARIH1, ARIH2, ASB17, ASCC2, ATG10, ATG12, ATG3, ATG5, ATG7, ATG9A, BAG6, BECN1, BIRC2, BIRC3, BRAP, BRPF1, BTBD10, BTBD17, BTBD19, BTBD3, BTBD7, BTBD8, BTBD9, BTRC, CBL, CDC16, CDC20, CDC23, CDC27, CKS1B, CNOT4, COPS5, COPS6, COPS9, CUL1, CUL2, CUL3, CUL4B, CUL5, CXXC1, DDI1, DTX4, EIF3F, EPN1, FAF1, FAF2, FAM32A, FANCL, FBXL12, FBXL14, FBXL15, FBXL16, FBXL20, FBXL4, FBXL6, FBXL7, FBXO11, FBXO28, FBXO32, FBXO33, FBXO45, FBXO5, FBXO9, FBXW5, FBXW7, FEM1C, FUCA2, GMCL1, GPR158, HECW2, HERC2, HERC4, HGS, HUWE1, IBTK, ING1, ING3, ING5, INTS12, ITCH, KCNA2, KCNB1, KCNC2, KCNC3, KCND2, KCTD10, KCTD12, KCTD15, KCTD3, KCTD5, KCTD9, KDM2A, KEAP1, KLHDC10, KLHL10, KLHL17, KLHL18, KLHL20, KLHL22, KLHL27, KLHL3, KLHL5, LDB2, LONRF3, MARCHF1, MARCHF2, MARCHF3, MARCHF5, MARCHF6, MARK3, MIB1, MIB2, MIDN, MKRN1, MOCS3, MPND, MSL2, MUL1, MYCBP2, MYLIP, NACA, NACC1, NDFIP1, NEDD4, NEDD8, NEURL2, NUB1, OTUD5, OTUD6B, PCGF3, PEX10, PEX12, PEX2, PHF14, PHRF1, POMP, PPIE, PPIL2, PRKN, PROM2, PRPF19, PRPF8, PSMB2, PSMD7, PSME3, RAB40C, RAI1, RBBP6, RBX1, RFWD3, RHOBTB2, RNF11, RNF111, RNF113A, RNF115, RNF121, RNF123, RNF13, RNF139, RNF144A, RNF146, RNF150, RNF157, RNF181, RNF185, RNF2, RNF31, RNF4, RNF40, RNF41, RNF7, RNFT2, SAE1, SAMD13, SENP1, SENP2, SENP7, SENP8, SEPTIN7, SETD5, SIAH1, SKP1, SKP2, SMURF1, SOCS4, SOCS6, SOCS7, SPOP, STAMBP, STUB1, SUMO3, SYVN1, TDRD1, TMEM18, TMEM183A, TMEM67, TNRC6C, TRAF4, TRAF6, TRAIP, TRIM2, TRIM33, TRIM45, TRIM9, TRIP12, TSEN34, TSFM, TULP4, UBA1, UBA2, UBA3, UBA5, UBAC1, UBAP2, UBASH3B, UBB, UBE2A, UBE2C, UBE2D1, UBE2D2, UBE2D3, UBE2E3, UBE2G1, UBE2H, UBE2I, UBE2J2, UBE2K, UBE2L3, UBE2M, UBE2N, UBE2O, UBE2Q2, UBE2R2, UBE2S, UBE2V2, UBE2W, UBE3A, UBE3B, UBE3C, UBE4A, UBE4B, UBL7, UBLCP1, UBOX5, UBQLN1, UBR2, UBR3, UBR4, UBR5, UBTD1, UBXN2B, UBXN4, UCHL3, USP1, USP14, USP2, USP20, USP22, USP31, USP34, USP36, USP39, USP45, USP46, USP47, USP5, USP53, USP7, USP8, VHL, VPS13D, YAP1, ZBTB47, ZBTB49, ZNRF2, ZRANB1

Column: NIHMS1536139-supplement-2.xlsx-Sheet_2_-_Secondary_Screen-Human_Homologue
Caption: and uncovered several ubiquitin ligases and related genes that regulate myofiber size (Figure 1; **Table S1**)
Genes (77): ABCG2, ARIH1, ASCC2, ATG10, ATG3, BRD1, CDC27, CNOT4, CUL1, CUL2, CUL4A, FANCL, FBXL16, FBXO25, FBXO9, HGS, IGF1R, ITCH, KCNA1, KCTD5, KEAP1, KLHL20, KLHL27, MARCHF5, MARK3, MGRN1, MIDN, NACA, NDFIP2, NEDD4L, NEDD8, OTUD4, PEX12, POMP, PRKN, PRPF19, PSMD7, PTEN, RBX1, RFWD3, RNF146, RNF40, SAE1, SIAH1, SKP1, SKP2, SPOP, STAM, STUB1, SUMO3, SYVN1, TRAF6, TRIM2, TRIM33, TSEN34, TSFM, TULP4, UBA1, UBB, UBE2D3, UBE2H, UBE2L3, UBE2M, UBE2N, UBE2W, UBE3A, UBE3C, UBLCP1, UBR4, UBR5, USP36, USP39, USP7, USP8, VHL, VPS13D, ZBTB17
